Gene lists read by software from the paper's tables and supplementary files (Rummagene). Names were converted to human gene symbols, whatever the organism studied; row order is not kept.

Genes (18): RANBP9, LRP5, HAUS1, WDR26, SS18, PICALM, LARP4B, PLPP4, ITCH, DCP2, ROR1, ATAD2B, JAK1, PRRG1, UXS1, HOOK3, KMT2E, TLK2
Column: 12943_2024_Article_1998.nxml-Table_1-GeneSymbol

Genes (18): MCC, NUP214, BIRC3, ARMC8, KRT19, CREB5, TTC1, PARP6, SLIT3, RPN2, ZFYVE9, PRKDC, PGS1, PDPR, RNF170, GPT2, SHROOM4, TBC1D4
Column: 12943_2024_Article_1998.nxml-Table_2-GeneSymbol

Paper: PMC11075361
